Paper: PMC3315736
Source: Rummagene, which extracts columns of genes from supplementary tables. Genes are given as human symbols even where the study used another organism, and not in the table's order.

Column: 1471-2164-13-16.nxml--Entrez_gene_Ensembl_ID
Caption: Analysis of the previous studies on these sires [**4**]  Comparison between allele frequencies generated using Sequenom® MassARRAY and Illumina GAIIx technologiesGHRGH1IGF1IGF2IGF2R
Genes (19): ESR2, GCK, GH1, GHR, GHRH, HK1, HK3, IGF2R, IGFBP3, IGFBP5, IRS4, MAPK9, NR2F2, PIK3R2, SIRT2, SLC2A1, SLC5A1, SST, STAT5B

Column: 1471-2164-13-16.nxml--EntrezGene_ID
Caption: Analysis of the previous studies on these sires [**4**]  Comparison between allele frequencies generated using Sequenom® MassARRAY and Illumina GAIIx technologiesGHRGH1IGF1IGF2IGF2R
Genes (5): GH1, GHR, IGF1, IGF2, IGF2R

Column: 1471-2164-13-16-S1.XLSX-Add_Table_1-Unnamed_1
Caption: A total of 83 genes were selected for targeted re-sequencing based on: (**1**)  Additional file 1Excel file containing the four additional tables. Additional Table 1 - details of the genes including sequence co ordinates selected for target enrichment and sequencing. Additional Table 2 - details of the SNPs and indels identified across the 83 candidate genes in both the low and high calving interval DNA pools. Additional Table 3 - details of all SNPs reported on dbSNPv130 within the 1.5 Mb DNA sequences targeted for sequencing. Additional Table 4 - 24 undetected SNPs validated as segregating in the 150 Holstein-Friesian sires using Sequenom® MassARRAY genotyping  Click here for file
Genes (79): AKT2, AKT3, CSH2, ESR1, ESR2, GCG, GCK, GCKR, GH1, GHR, GHRH, GNRHR, HDAC1, HDAC2, HIF1A, HK1, HK3, HNF1A, HNF4G, IFNG, IGF1, IGF1R, IGF2, IGF2R, IGFBP2, IGFBP3, IGFBP4, IGFBP5, IGFBP6, INS, IRS1, IRS2, IRS4, JAK2, JKAMP, MAP2K6, MAP3K11, MAPK1, MAPK10, MAPK13, MAPK14, MAPK15, MAPK3, MAPK4, MAPK7, MAPK8IP1, MAPK9, MARK2, NR2F2, PCK1, PDK1, PDK2, PIK3CA, PIK3R1, PIK3R2, PIK3R3, POU1F1, PROP1, PTPA, RPS19BP1, S100A10, SIRT2, SIRT4, SIRT5, SIRT6, SIRT7, SLC2A1, SLC2A4, SLC5A1, SOCS3, SPSB1, SST, SSTR1, SSTR2, STAT5A, STAT5B, TDP2, TRH, TRHR
